Paper: PMC8548620
Source: Rummagene, which extracts columns of genes from supplementary tables. Genes are given as human symbols even where the study used another organism, and not in the table's order.

Column: Table_5.XLSX-Metabolic_Functions_per_Gene-Gene_Symbol
Caption: of 52 and 51 metabolites met this selection criteria, in BZ and RZ, respectively (**Supplementary Table 5**)  Click here for additional data file
Genes (17): PRCP PTPN1 PHACTR3 NAA40 REST NR0B2 PPP1R3B PPP1R3C CREM LPIN1 HRH1 ARF6 FBXW7 PFKFB2 GLS MACROH2A1 PXYLP1

Column: Table_3.XLSX-DEGS-Symbol
Caption: criteria 66 DEGs were identified in the BZ and 104 DEGs in the RZ (**Supplementary Table 3**)  Click here for additional data file
Genes (2473): ATAD1 RHBDL2 S100A10 STOX1 NDUFB9 ADAM22 NOP53 MAN2A1 ZNF382 ZFHX4 LIAS LYRM2 NCAPD3 DTNA STIP1 REPS2 OSGEP INTS13 AEBP1 SNED1 POP1 TFB1M MCUB TGFB2 TMEM51 GNB1L ADGRG2 CACNB2 LRP1 REEP6 CAPS2 SEMA6A PARVA GORASP1 RIT1 ESD USP20 TRMT2B ATP11C ADARB1 SGO2 FBXW7 FGD2 SCAF4 SIX2 PDGFRB TLE1 FAXC PRR14 SEC22A SCN3B OSBPL10 KYAT3 KMT2C RASGEF1C GTF2H5 HRH4 OXNAD1 RADIL ITGB6 PAPPA LRRN1 BMPR1B GLB1L PCOLCE2 HDLBP IRF5 TRMT1L MAP3K6 SLC37A2 INPP1 IFT140 PHF13 CACYBP MAOA RNF217 ZC3H4 PRICKLE2 IKBKB SNX27 AIFM1 PRELID2 MYEF2 GUCY1A1 ZNF276 CREB5 PLD5 ELMO1 ST6GALNAC4 KIF12 LMO4 ADA RETREG1 TSLIG3A WDR45 SLIT3 LYRM1 ASPHD2 FOXO3 SCARF2 MYO6 PCYT1A FGD1 RIPK3 PHOSPHO2 MXI1 ATF3 UCHL3 ACSS2 NOTCH3 SLC25A20 DTWD1 STAB1 NAA20 UQCRC2 SH3RF1 P3H3 MXRA8 ZEB2 TAX1BP3 VAT1 ACOX2 FYN SYT5 HARS2 ROBO1 MRC2 FAM180B ADHFE1 CLPTM1L STXBP2 MRPS24 CEP164 APPL2 NLRP3 TTC28 VARS2 COL6A5 TGFBR2 UQCC2 TMED9 SYNGR3 MRPS31 FCRL3 GHITM ZNF32 SSH3 SLC25A43 HEMK1 EIF3H COQ4 PHF21A SLC39A5 TLR2 AATF MYRF CHST11 TRIM4 METTL15 SLC38A10 POMGNT2 ZFYVE28 KBTBD12 CNN1 MISP3 SFRP1 HRH1 ZC4H2 DNAJC25 TYK2 PECR RMND1 UQCRC1 LRP2BP CORO1C WDR97 FAR2 IARS2 ANTXR1 HELB OPLAH NPRL2 LAMTOR3 THAP9 RBFOX1 NUDT9 SLC41A1 CTSO CAST PMM1 TIMM9 MAN2B2 SPINT1 CDKL5 ALKBH7 MKRN2 KLHL25 CSRP2 CHAF1B SLC23A2 NFKBIZ SHFL ANKRD24 ENPP2 DENND2A MAP3K5 TRIM68 PSAT1 OMA1 LRPPRC CAPN3 ARHGEF28 ITGA10 KCNQ4 AP4B1 LNX2 KBTBD3 LUC7L GALNT1 NUDT2 ITGA9 JMJD4 PPID PPP1R14C RAB3GAP1 SYT11 TKT ARHGEF10 ACSL1 ADAMTSL2 NOVA1 TWNK ZBTB7A TMEM245 UQCRQ ABHD11 MPZ PDRG1 UNC13C BRAT1 ODF2 ZNF618 SLC1A3 TMEM182 RANBP9 EBF1 P3H4 MTFP1 GASK1B SEPTIN11 COPS5 TWF1 RAVER1 HDAC7 KATNBL1 NDUFA10 ACSS1 MED10 ADAM11 EIF2AK3 CCNH NTRK2 ST18 HCFC1R1 FRMD5 SNTB2 SYTL3 EIF2A VAV1 HHATL PTBP3 CCDC107 PGAP4 ACTL6A TTC8 FAM162A ZBTB16 PIM1 PPL ITGA1 RRAGD CSPG4 ATG2A EIF3E ADPRS PRELP MERTK TRPM2 DHPS MLKL ASAP1 ASB18 SULF2 MED7 SERPINB8 YWHAQ CASK TNNI3 MEAK7 STK10 PRRC2B HCK RNF185 SLC4A11 BRPF3 CALD1 CCNL1 MBOAT7 CCNJ COL11A1 ZNF365 AMZ2 SLC9A7 TAF3 PCDHB2 ASPN PLD2 PLA2G7 IP6K1 ANO3 ZNF641 PLCG1 BCAT2 SLC1A5 FAM114A1 UACA NADK2 TSPAN2 VIPAS39 PDK2 DOP1B MAML1 RANBP6 ADGRL3 HMBS ATAD2B SPON1 PLXDC1 MAP3K4 TUBA4A HGF FBXO10 ELMOD3 EMILIN1 PPP1R9B PLS3 DUSP26 EPHA2 MROH2B LYPD6 STARD13 NIBAN2 MEDAG ITGA8 CYB5R3 GABARAPL2 IFT88 LMNTD1 TEX9 RBFA NDUFV1 MRPL4 AFG3L2 LRRK1 EBF3 STARD8 SLITRK5 ZNF185 FAM174C POLH SS18L2 PARP8 BMX PLCE1 ADAM17 ZMIZ1 MYBPC3 ISLR RWDD1 MKX CNOT6 HIBADH GRHPR GCDH GEM TMEM143 DUSP4 ALDH6A1 IGSF10 MYLK CTHRC1 MYO5A KDM1A SMOC1 TMEM150C OXA1L RNF26 MMADHC COX15 CH25H CYB561D1 ALB DOCK8 SLC39A7 EBF4 FASTKD1 ICA1 NIBAN3 SMARCC1 TTC39C KIF5B BMPER RAD17 HPN SDK2 ARAP1 NAV3 ERMARD GASK1A PGM1 MDM4 GPSM2 IGSF9B MTHFD1L MRS2 WASF3 TMSB4X TBC1D12 ARHGEF1 PSMC3 SLC44A1 DARS1 PLXND1 ZFHX3 SND1 EFCAB7 ADAT1 IL18 MMS19 GJC1 MTRF1 TUT7 CNTNAP1 MMP17 VDR PDE10A KPNA3 KIAA1755 KLHL29 SMAP2 USP28 TXLNB SOX5 MCAM ENG THYN1 IMPDH1 DRAP1 EPHB3 LAMB3 GALC SLC16A9 TXNDC9 EHD2 HLCS RIMKLB LHFPL2 ACADS VIT PARP2 CADPS2 PARP1 AGTPBP1 MRPL24 KRIT1 LIMCH1 HOMER1 VWF TUB REST SF3B6 TMA16 ZNF630 ETFDH AGT STAC2 KERA NACC1 BDH1 RUSC1 POPDC1 ACE2 CYTIP CELF4 COLGALT2 CLVS1 ATG7 ITGA3 NIT2 KLHDC8A DDN ANKRD35 COX6C FAM149A ADAMTS15 STAT5A NLRC3 KIF3C TULP3 WNT2 PBDC1 COQ5 RABGAP1 MBNL3 CDC123 SNRNP27 ADAMTS8 PRMT8 SRPX RAB3A SPP1 PDGFRL GPR180 QSOX1 TIMM13 SFXN4 SH3RF2 PLPP5 DNM1 ERBB4 ZNF383 ALDH3B1 VASH1 ATXN7L2 DNAJC28 MAP3K14 GUF1 LRP11 FAM110A PTPN4 CYBRD1 CARF ST3GAL5 PXDN PRSS23 TWIST2 HSD17B8 PSMG3 SLC45A3 THAP2 IQGAP1 CC2D2A MRPS26 VANGL1 CDNF NDUFS2 VCAN PABPC1 TANC2 FRZB RIMS1 CSRP1 RCOR3 ESRRB TMEM86B FLNB SLC35A1 CAVIN2 PIKFYVE MANBA TMEM63A SMIM8 RHPN2 HMCES HAPLN3 PTPRJ SIRT2 ACSBG1 CEBPG ASXL1 FAM124B ASAP2 SLC2A12 HIVEP2 TMEM161B RBP1 GAL3ST4 RAD23A KIRREL1 LENG9 ZBTB1 TRPV2 CHODL PITHD1 TRPS1 LIN7C GNAI2 CAPG LHFPL6 ANO5 AMACR MAPK4 GTF3C1 IL31RA DNAAF9 TPST1 BHLHE41 SMYD5 ATP6V1F MCRIP2 ANKRD29 SEMA3D TRIM55 COMMD3 ECHDC1 NRP1 FGF1 DOCK10 TOMM70 LRP6 PFKFB2 KHDRBS3 HSF4 CSGALNACT1 PDE1C GGCX NEK3 DGKB BTRC AOC2 TGFB3 SLC41A2 KYAT1 SLC43A2 RNF8 OXR1 PM20D2 DTX4 FAM81A PEAR1 CEP104 ART3 TRIM25 PLSCR4 ACAD11 NRIP3 SERPINI2 SLC2A6 ARHGEF19 FRAS1 MRPL19 GPN1 CHCHD10 HSPG2 PML KLHL24 NT5E FAM131A GULP1 PLGRKT G0S2 FAM171A1 CTSB PLEKHA6 OLFML2B LPIN1 F2RL1 LARS2 ARHGEF17 PLIN4 ZNF646 LRRN4CL RAB3B LIPC ITSN1 CD151 RNF145 CREM RHBDF2 TSPAN12 MDK PTPN9 NFATC2 FOXK1 GRIP1 ARHGAP1 GALNT16 MRPL3 MFAP2 CSDC2 PIP4K2A HS6ST1 ADCY2 KCNK2 TRAF1 FNDC1 TNC ZC3H13 MMAB NAT10 TONSL AS3MT MAP3K12 PBX1 PDE7B PCYOX1L HIKESHI ARHGEF25 MSANTD3-TMEFF1 RCN3 OPA1 CDH11 MRPS5 ANKH AGTRAP TPM4 MAN2C1 FRMD8 GEMIN2 PLXNA1 SLC16A14 PRSS35 MSANTD2 BRPF1 PLEKHH2 CBR4 RAB23 CAT IL1R1 NKIRAS1 LCP1 KHNYN MAP3K3 MYO9B ADCY3 GNAI1 TRAPPC2L LAMC2 TNS2 USP2 FGFR1 CDH7 PRDM5 INPP5D TRIM37 SLC18B1 TPRKB CILP2 ABCC5 MPPED2 LFNG THUMPD2 PLA2G12A KLRG2 CUL5 PEX2 NDUFAF5 PTGIS MMD ANKRD44 CAMKK1 SLC35H1 AASS PALLD CUL7 P3H2 FOXRED2 SAMD4A SLC25A4 PRDM6 KIF7 TERB2 CERS4 GPR153 TACC3 CSK SBSPON RARS2 CHERP CYGB SCUBE1 MTR ABTB3 EXOSC9 SNX3 PI15 CD22 CHPF METAP1 TCF12 NR0B2 ARHGAP22 GPC3 DST ATP5F1E PCBD1 B3GLCT DENND3 JAG1 BLNK PAH SNX13 GALNT7 GRB10 GIN1 KCNA6 LRRC59 FKBP11 ACTN4 NT5C1A MORN5 MAP3K2 IL33 BCL7B PRADC1 PRKD1 AMD1 NEK6 SKIL PIK3IP1 MME ZFAND2A MTHFR RAB13 DGAT1 SLC25A12 LPCAT1 SLC27A3 DRC10 SFXN1 VIPR1 GALNT10 NDUFS7 LRIG3 PLEKHA4 DLG4 DDR2 VWA8 REL ZNF660 ATRNL1 PEX11A ARFGAP3 FBLIM1 GATAD2B RECK PKP2 FLOT1 VMA12 SDHAF1 PLEKHG5 RYR2 SPATA24 TBX5 ATL3 NAALAD2 AMIGO2 TGFBI MPP7 DCTN3 MFSD1 LRRC1 KCNIP2 DAB2 SESN2 TGM2 TIMM22 NSUN3 ACAN MAPKAPK3 PGGHG GLS MAGEL2 CORO2B CCDC93 KCNN2 IZUMO1 LMBR1L GM2A ATF5 REC8 MYOM1 PLCB2 RBBP4 PDE4B COQ9 NARS2 PDPR ESYT3 MYO7B ASB2 RAF1 ST6GALNAC2 NR4A3 APIP RCAN2 IL17D RPIA EHBP1L1 THUMPD1 ADIPOR2 OTULIN HOMER3 TRIL PABPC4 KLHL30 CDH2 HHIPL1 IGF1 MAVS RNF7 KANSL1L ACTG2 KCNMA1 PIGP MRPL9 PRSS53 COL27A1 RASSF10 SGCA ABCA7 LMOD2 SUPV3L1 AGAP3 IL17RA IFT122 CNOT3 PSMD13 STK17B DARS2 MLXIP HMGCLL1 RILPL1 ACTR6 OLFM1 SPATA6L QRSL1 GKAP1 RANBP17 IDH3G CBFA2T3 NOL4L DOK6 CPEB4 ADPRHL1 PLCG2 RUFY1 RINL COL7A1 SETD1A MCCC1 ACTG1 ACCSL GABRE ACBD4 POLR2H GMIP DUSP11 C1QTNF12 GPR15 XPO7 NOTCH2 SGSH ACVRL1 CCDC80 S100A2 PDGFC BNIP3 SETD1B PPP1R9A TM6SF1 ZNRF3 SAP18 IGFBP6 MYBL1 PITPNM3 CD109 FAIM2 BCKDHB BTBD1 PHTF2 ERG ARPC1B ATOSB SNUPN KIAA1217 DNAJC11 PIK3AP1 ARL6IP6 MED21 POGLUT3 YPEL5 FRMD6 YBX1 SLC68A1 HSDL2 MLIP MAOB EEF1A1 SLC38A5 SH2B3 TMEM74 TGFBR1 GCA NALF2 WDFY4 CPXM2 CCKAR REXO5 RNF180 ATF6B GLIPR1 SEPTIN4 SLC25A17 NDUFAF7 COQ8A ISOC1 PPP1R10 HDC MRPL28 BMP2K SLC49A3 SEMA3F MMAA SLC25A46 RBPMS TRIM36 FAM117B LGI2 PPIF ISOC2 HAVCR2 CAMSAP2 TMEM176B NECAP2 UBE2G1 LAT2 ADAMTS9 BZW2 SGMS1 ARMC7 GCK THBS2 PHTF1 FOXO1 GPER1 TUBA8 SLC6A2 EMC2 ERGIC2 FBRS CCR5 SGCG ZNF687 PAAF1 ADAM12 ODAD1 DOT1L SEC61A2 NRG4 HDDC3 ARMCX2 COL14A1 UNC119B NHS APAF1 CHTOP BAZ2B SLX4IP ATP8B2 ASNSD1 FNIP1 ANKS3 MAPK8IP1 INCENP TTLL7 NECAB3 SLC6A17 GRB14 PHRF1 LINGO1 CHAD SLC17A6 SBNO2 MVK PLOD2 SNX33 ZNF260 ZNF404 C11orf52 RNF144A RBM38 SEMA3B DAAM2 NUDT6 HDHD5 SLC41A3 CAPN6 PTPRD TLL1 CDC23 LIPE GDF10 GOLGA4 ZNF287 EME2 DMAC1 RNF125 SLC38A3 SRPX2 UXS1 MTFR1L CACNG6 CASP9 CRISPLD1 L2HGDH PPP1R3C ACAT1 BLOC1S2 EML3 STRAP TRMT9B STK36 HMOX2 CYP2U1 EPHB2 MAPRE2 SIPA1L1 ZNF516 FMO1 TRAF5 SYNGAP1 WNT2B TAF9B ENTREP3 EDNRA GUCD1 SLF1 DGKG PLBD2 CCN4 GLI3 TIMM44 ITGB4 RASA3 BACH1 ACP6 PPP1R1A HACL2 PHLPP1 MTAP POLR2J CREB3L1 POLDIP2 PCDHB5 SNRPD3 TCOF1 POLR3G NMRAL1 SLC5A12 SMG9 ARHGEF26 NCF4 TIMM17B NAV1 TXNRD3 MTHFD2L ACKR3 MAPDA CLPX HOOK1 CDV3 ABCF3 DNPEP CHURC1 SUCLG2 CHCHD1 TCTN1 CEP85L ARL9 PLAA VIM LAPTM5 GALNT2 CP INO80D ALDH1A3 MIMS1 SLC39A1 SYDE2 SCRN3 GRID1 PSTPIP1 ROS1 ARHGAP30 UGGT2 WWC3 LSMEM2 MAST2 ZNF710 MAST3 MSC MASP1 HIBCH PHACTR1 RPAP2 IGSF8 FAM78A ZNF148 FBLN2 NFIX JCAD PCCA PGLS MRPS9 ECH1 JPH1 ASB5 DEPDC1B TRPC6 COMMD1 NBL1 IL21R UBXN4 CAPN5 LMTK1 SCARA3 CYB5D2 CCDC9 SLC1A2 TSHZ1 GABBR1 RDH14 TWF2 GRIPAP1 NEDD4L NUDT12 AKT3 SCN5A SIT1 GSTA4 EFHD2 PENK CYB561 ECE1 ESRRA TATDN1 RIPK4 MYZAP CNTFR KBTBD11 CHD6 CHST2 RGS7 ECD PLD4 MED13L CDC25B STARD9 ISCU MRPL10 TXLNA MEGF9 SYDE1 CTBS CD101 MICALL2 MMP14 XPO6 USP45 FKBP7 HSD17B10 UBTD2 MYOF TSKU NT5C RXFP1 ATP6V1H GANC ZYG11B MYBPC2 DAPK1 FCER1A BKGD GPD1 PCSK5 DSG2 DPY30 TRUB2 FCHSD1 SEPTIN6 NHSL2 CFAP46 AGPAT4 SORBS1 ATP6V0D2 TMEM184B GFM2 DIPK1A RNF169 CDC42BPG TOMM40L NDUFS6 SCNN1A NPAS2 CDC42BPB PTGIR CEP170 PNKD SEPTIN9 PDZD11 EIF3J CHST3 CABLES1 CNOT12 CLCN3 PMVK NOX4 POLR2E EFS ILRUN NOL9 DHRS7C PHKG2 RSPH3 PAIP1 TMEM70 UBR2 ADCY6 HECTD3 ACTB PROX1 LVRN ARHGAP10 TXNL1 SCN2B ZC3H8 SPAG8 ABCB7 PDGFD PTPRG GFAP ZNF385D RTN4IP1 C2CD2 CYB561A3 TIMM8A SRGAP1 HAUS6 NLRP6 CRYM ME3 TENT2 TBX18 RAB11FIP4 VEGFC SIDT2 RHOT1 EGFL6 IGSF5 VPS39 CFTR LTBP2 CD99L2 SEMA5B NXN SNX7 SETD9 B3GALT2 PXYLP1 CC2D1A SRC SPTLC2 TP53I13 OSGIN2 PLA2R1 NAA40 GPR161 FUCA2 DPY19L3 TTYH2 LGI4 RGS14 CHRD TMEM200A HOXB3 KLHL12 BAIAP2L2 COL8A1 ME2 DENND5B TOMM20 MTCL2 B4GALT2 MN1 SEC61A1 BCKDK OSGEPL1 SNRPC STXBP4 GLCCI1 ZFAT RASL11B TMEM242 KLHL23 TEX26 SGCE PDSS1 NUDT7 CHST15 TMEM45A RHBDF1 TPM3 FGR ADAM33 ANXA2 FN3K SPTLC3 COL12A1 TARS3 PPEF1 CDH17 TCEANC2 MMP23B SLC44A2 PFKP FAM131B ARIH2 RASGRP4 SEC31A PSD3 TBC1D2B PRR5L ADGRA2 KMT2A TENM4 TESPA1 CIITA C6orf136 TPM1 PCDH19 DCUN1D2 AP2A2 G6PD CGREF1 KCNN1 CREB3L2 SHC1 TMOD1 TCF7L1 CRBN LGALS3 UROS DLG5 EEF2K ZNF503 ALDH1A2 ZNF217 UNC13A OSBPL3 PGAM2 HEG1 ITGA11 PAICS TSHZ3 ZBTB7C SH3PXD2B RAD51D ADAMTSL4 BICC1 NMNAT1 MTX2 IDH3B PCSK1N SPART FOLR2 HTT ANO6 SHROOM1 HECTD1 GDE1 TMEM100 MPP2 TRMT10C SUPT5H PRRC1 ARF6 CORO2A RASA2 GJA5 PTCD3 CCDC6 PIP5K1B MSN SCD FUT8 GPRASP3 PLPPR2 IRAK3 ZNF865 CCDC3 STRIP2 FBXO40 LRIF1 SLC16A5 TCERG1 NDUFAF6 MTCL1 LSAMP DDX23 CARM1 TMEM209 CRYBG3 MRAP2 GPRASP2 DAP3 KCNB1 RAB3IL1 MPND LRRC39 GLCE DYRK1A BHLHE22 SH3BP2 VPS13B ZYX ARRB1 CCK PEX5L TSPAN13 ELP6 SVEP1 LRRC56 TMEM132B RHOH TTC14 DOCK5 AK1 ADAM28 LPAR2 HSD11B1L TBC1D22A FAM114A2 DAPK2 PKM ARK2N CCSAP THOC7 BARD1 PDGFA NDP CYB5A NSD3 PHB1 FREM2 ZDHHC8 CA11 NR2F1 ZNF518B FBN2 DEDD CFAP141 ARHGEF11 WWTR1 BMP4 TBC1D8B SETDB2 COX4I1 IL33R PAIP2 ANO1 CARMIL1 DELE1 POU2F1 PPTC7 SLC7A1 TCF7L2 CRISPLD2 ERBB2 FMNL2 PRMT1 SYT12 CD84 PPP1R15A NAA16 CUTA MATN4 CAP2 ARMC9 ST3GAL4 DNMBP GPC4 GPR137C FGFR4 NAP1L3 VPS37A NIPSNAP3B TCF3 SOBP SH3D19 CDK15 TCF4 CLNS1A EPS8 MRPL18 NR2F2 ANGPTL2 BLZF1 ELF4 ATP2B4 OXSM PSME4 NUMBL HSPA2 SMOC2 KIF21A SOD3 USP24 ZNF598 OSBPL5 GSDME F13A1 RPS6KA5 MLLT10 MED15 CD47 SETD5 ASB4 SESTD1 SUCLG1 CARMIL2 SERTAD4 ECHDC2 COPZ2 MFAP3L AFF2 ST6GAL2 GALNT15 SIRT3 MAGI1 EMP3 SLC7A2 JPH4 MYH9 FAM43A ITPR1 PHLDB3 POFUT1 TNFSF13B RAD1 CAMKV OTUD1 ARHGAP21 ENTPD7 ZNF527 ASB11 GAPDHS ALDH1L2 PRKCD ITIH4 STRBP COQ2 SYNE3 DCHS1 LDHB ENO1 AP1G2 TRAF3 HPCAL1 DNPH1 SARDH CACNA1I FAP MTRFR SLC34A2 ASPH EFEMP2 TENT5A AIFM2 RAB44 CAP1 EAPP DZIP1 ACAD9 CARHSP1 PPEF2 CLYBL DBT CCDC157 PLXNA3 SLIT2 CDH9 NNT PCOLCE LAMTOR4 EPHA3 TCTN3 TBC1D16 STK38 ATP2B1 NELFCD HAGH GLI2 IGSF1 CMYA5 NDUFS1 MRPL48 LRRFIP2 ADGRD1 POLR2C UBR3 CILK1 MMP16 PRXL2B GRPEL2 PRMT7 RAD9B CCNY KIF27 ATP8A1 NFATC4 SMURF1 ACTR10 FLT3LG DNMT1 FECH PSMC6 NUBPL FAM171B SCG3 TGFBR3 MYB AMOTL1 P3H1 FANCB CERCAM AP5B1 LDLRAD4 HDAC9 TMCO4 MAMDC4 RPS6KA6 AR ZNF106 SNRPA1 RORC RBPJ TIPRL DYRK2 FAM3C STAC OSR1 PLEKHO1 METAP1D NDUFAF2 LTBP1 TIMM50 TMEM144 SLC15A3 MIDEAS ACTR8 GRAMD1C CD72 EIF2B3 MGLL GNAS FXYD6 CNTLN FH CTPS1 TMX2 HSD17B4 STARD7 ZNF770 MAP4K1 ADAM19 ZFP36L1 LRRC4 FGF13 ABCD3 PRKCG TUFM ANKFY1 UPRT INSYN2B TIGAR DZANK1 DCAF6 NFATC3 ZFC3H1 TAF12 MAGI3 MTFMT GATAD2A ANK1 MPP3 CCDC18 COX5A PHACTR3 SDC1 ADGRG5 SYCP2 NCOA4 LOXL3 GLRX5 ASB8 PTGFRN BICRA KLF7 LOXL1 PITPNC1 RAPGEF4 IL11RA KCNMB1 PMS1 USP47 TMEM132A KCTD10 KLF4 ACCS TOM1L1 RFC3 COL5A3 RIDA NTNG2 DENND1B TRNAU1AP XYLT1 ZNF423 PLEKHG3 CUL9 SORBS3 TMOD2 ATP8B3 USE1 MPZL1 PAPSS2 MAPK8 DPH1 ARHGAP6 RBM15B HINT2 CUL3 CDKL2 SH3GL1 MAN1C1 WNT9A SNX16 TRPC4 KLHDC2 IFT27 SULF1 ATP1B4 PTGS1 ADAMTS16 UBASH3B LDB2 ECI2 GLIS2 FSD2 LRRC10B CLUH CMIP BDKRB2 HSPA9 NLGN3 PTPRE C5AR2 NHLRC2 KCNJ8 USO1 PMPCB AKAP6 BBS2 TMEM120B PACSIN3 CHD3 DENND5A WASF2 RAB3IP CUX2 FMO5 TIMP2 SLC16A7 SLC10A7 KAT6A NIM1K CLSTN1 SLCO2B1 C1QTNF4 DRC1 GK5 STRN DSG4 MDN1 DOCK3 TGIF1 RRH ACTA2 MACC1 C2CD3 CFL2 ABCA5 HK3 LRRC32 FRMPD3 VPS4B DNAJA3 FUS PTPN1 SPECC1 ELL2 BGN CUBN NES MID1 DCBLD2 CRYZ THBS3 POLA2 MAP3K8 RFWD3 PPP2R1B P4HA1 TLE3 TPCN1 LMF2 PTCD2 ETV3 RPP30 ADGRL1 HRH2 USP13 FNDC3A SDR39U1 KLHL42 RAB34 OSBPL7 ZC3HAV1 SNAP47 CDK18 NKIRAS2 SRP19 TOMM40 SLC29A3 NDUFB7 RCL1 ITPR3 NPR2 CKMT2 ABHD17C SELENOI MCCC2 CLEC3B HDAC4 LONRF2 KCP SRRM2 UBAP1 ATG4C KDSR SPINDOC RNASEH2C PAPLN IQGAP2 MATN2 MAP1A DERA SDF4 ZNF134 WIPF1 EPB41L2 SCPEP1 DLGAP4 SMO CLCN4 PTN MRPL38 PLSCR3 ELOC BRMS1L AKAP5 ZNF461 CPEB3 FHOD3 NCKAP5L TSR2 CMKLR2 WLS KCND1 DRP2 SEC24D KCNK1 CA9 CYB5R4 MRPL2 WDR19 SLC1A4 RNF150 TMEM38A FBLN1 SLC22A16 ABI3BP POFUT2 ZNF653 PYROXD2 ZNF396 PDE3B FOXRED1 VEGFA DYNC2I2 GRK3 TSPAN4 TST MYO5B DACT3 PTK7 MEOX1 PHLDA1 KCNT2 PTGES2 PPP1R3A GPR173 MRPL47 TWIST1 PCNX3 PIN4 SDC3 KAT2B ARHGAP36 LDHD GPRIN1 CIC ARHGAP32 SERPING1 RELT KIF21B FNDC3B SPATA20 MRPL46 GAB1 ZNF385A TPBG KSR1 CREBBP VWA5A SLC36A4 TEFM MYO19 GPD1L CEP290 THBS4 LRRC2 ABCC9 RFX5 KCTD20 PARG UBE2D4 IVNS1ABP WDFY3 RPRD1A LDLRAD3 CCDC170 TTYH3 ATP4B LIMK2 CDS1 PIGU RGS22 AMHR2 SLC25A26 NBEAL2 MYO1D ISCA2 MAN1A1 HACL1 ABHD18 UBAP2L TAGLN COL6A3 GPRC5B SF1 RPUSD1 RRAGC TLN1 EMC9 KPNA5 B3GNT2 PIK3CD DDX28 PAPPA2 COMP AMOT CSF2RB TCIRG1 REEP1 EXT2 LMX1A MAPK9 ESR1 TSC22D1 PDE1A FUT4 LGALS8 TMEM273 EPHB1 ESRRG MAPK10 NOM1 LRP4 SLC35E2B ANGPT4 OSBPL11 GALNS BIN3 SLC22A15 PTPN14 SPHK1 CLMP COQ6 ELK4 NOL6 BAHCC1 SLC35F6 DDX55 POPDC3 FHIP1A EML4 ACADSB DNAJB4 TCEAL9 HIVEP1 MXD1 JAK3 TMEM177 GMPR SDR42E2 CLEC16A PKD2 FZD4 SUCLA2 OSBPL1A SHISA5 GALNT5 COL16A1 PIK3R1 CACHD1 JAK2 DALRD3 COL4A2 COX16 YIPF7 TMEM215 GLIS1 TFPI2 CEP170B ADAMTS5 TET3 EML5 AP4S1 TRAT1 NTN3 FBXL4 ZC3H12C BDH2 ROR2 TYSND1 RXRG SLC4A7 FAABTP METTL18 SUOX CREB3L4 MTO1 ATN1 OSBPL6 TREH STXBP1 ANGPT1 MOCOS RRAS LPCAT3 LAMC3 BRCC3 JADE2 GSTZ1 RP2 COL5A2 POLN TENM1 SLAMF9 SLC25A19 EFCAB11 KDR ARSJ SCN1B GNA14 SLC4A8 ZNF706 TXNL4A PCMT1 PPM1L INPP4B ARRB2 CZIB PKNOX2 NDUFV3 TATDN3 ALKBH8 PEX13 GRAMD1A RANBP3L CHTF18 FAM20A TEP1 SEMA6D ZC2HC1A ITGA2 PRKG1 IL17RD MEIS3 FDFT1 SDHAF2 FMNL1 FARP1 EIF4E3 LCP2 PLCL1 CILP DUSP10 LENG8 PEAK1 RIPK1 AFF1 RRBP1 ADAMTS12 PLEKHF1 THOC3 SFXN3 MALT1 GRIK5 NEBL ATP2B3 PER2 ARHGAP31 KRT18 PKD1 ACOT9 MGST3 ECM1 BACH2 FOXP4 FAM76B UBN1 ASB15 HS3ST5 COQ10A IRX3 NDUFS4 VDAC3 SYT1 LTBP3 IQSEC2 PSD2 IKZF2 ADAM15 SAMD14 COLGALT1 HM13 TMEM176A ETFA LRRC20 TMC7 PHF24 MTERF1 CYB5R1 P4HA3 NDUFAF1 POLR2B POLR2F AKNA WDR41 INSYN1 NDRG1 POLM CLSTN3 DFFA EFEMP1 GNPTAB MRRF ABHD6 PDHX TNPO2 SUDS3 AIFM3 CADM3 IGDCC4 RPS6KA1 PODNL1 MOGAT1 AASDHPPT DNASE1L2 ADAMTS2 ECSIT UBASH3A ADGRG6 SYNE2 MORN2 GCNT1 TRIM47 TTC7A CDC42EP1 SEMA4F PTDSS1 OMD MICOS13 MRTFA CAVIN3 CLU WBP1L PAQR3 CACNA1G PHEX SMYD3 JAK1 TECRL TRIM66 IL4R MACROH2A1 GFM1 C8orf33 CENPQ NUP42 SLC7A7 MAP4K4 CNN3 DUOX2 UAP1 PTPN13 OTUB2 CHPT1 CDH3 SGSM1 EFHD1 STRA6 DDIT4L GLDN PLCB1 FAM169A ZSWIM4 ZNF335 IMMT PIAS3 CCDC91 SH3PXD2A RASGRP3 PIWIL4 GFRA3 NET1 LRP3 SZT2 TRPM7 FNBP4 TSPAN1 ITGBL1 NQO2 PLCL2 GLIS3 SLC22A17 ACSF2 ZNF316 XPO1 GATA4 RNF207 GNG2 FMOD SLC35F5 ENC1 MRPS6 BCO2 DACH1 GPAT3 ELN FNBP1 NISCH MRPL1 HCCS AGA PPP1R3B FAM161A LNP1 RPS6KA2 BMP1 CDIP1 IMP4 PRRX2 ACVR1B DHH COL17A1 RWDD4 PTPRS HMGCL HSPB8 ETS1 MTM1 NGFR RAB29 TMED3 MET CPXM1 MKKS PRCP ID4 MRPL39 HEPACAM2 HMGN3 PRAM1 SERPINI1 FBXO6 L1CAM EGLN1 ADAM23 DISC1 CASD1 SBF1 VPS29 CD248 USP36 POSTN TBC1D7 PSMB6 BLTP3B DRC4 GAN PBX4 SYVN1 GLT8D2 FXR1 TIMM8B DHX34 PDP1 RMDN1 VAV2 MRPL49 RABGAP1L TTC39A PBLD ARMH4 CHRDL1 HMGN4 NUCB1 SNN SYNJ2 ZC3HC1 MON1B GXYLT2 TRRAP ATXN2L CPVL SACK1B PELI1 ORAI3 GRIK3 SMOX RIPOR2 WSB1 PEX3 FN1 CDC42BPA PDE5A ANPEP PAQR5 TAF11

Column: Table_2.XLSX-Cardiovascular_Functions_Fig2E-Molecules
Caption: of the LV mass and a significant 20% reduction in LVEF (Figure 1A and **Supplementary Table 2**)  Click here for additional data file
Genes (10): ARF6 HSPB8 FBXW7 ADA PTPN1 PRCP HRH1 CREM STARD13 VEGFA

Column: Table_6.XLSX-Sheet1-Unnamed_2
Caption: polysaccharide, and quantity of amino acids; and altered concentration/accumulation of lipids (Figure 4A and **Supplementary Table 6**)  Click here for additional data file
Genes (40): PRRC1 OTULIN GUCD1 HSPB8 GPR180 SMARCC1 GEMIN2 LPIN1 NR0B2 GLS SMYD3 CCDC6 SEC22A ZNF148 MACROH2A1 CREM ITGA10 DPH1 OLFM1 ADA ARHGAP10 FBXW7 KATNBL1 TRIM68 YPEL5 KANSL1L INPP1 TWF2 TYSND1 ARF6 PTPN1 CEP170 PXYLP1 PRCP PPP1R3C RIT1 PFKFB2 CNTLN VEGFA SPECC1L

Column: Table_6.XLSX-Sheet1-Unnamed_3
Caption: polysaccharide, and quantity of amino acids; and altered concentration/accumulation of lipids (Figure 4A and **Supplementary Table 6**)  Click here for additional data file
Genes (40): LPIN1 CREM ZNF148 VEGFA GUCD1 PXYLP1 CEP170 TRIM68 OLFM1 PFKFB2 PPP1R3C PTPN1 SMARCC1 ARF6 SEC22A OTULIN GPR180 RIT1 ADA GEMIN2 INPP1 GLS SMYD3 FBXW7 HSPB8 CNTLN KATNBL1 DPH1 SPECC1 ARHGAP10 TWF2 TYSND1 ITGA10 YPEL5 PRCP NR0B2 MACROH2A1 KANSL1L PRRC1 CCDC6
